Paper: PMC7264154
Source: Rummagene, which extracts columns of genes from supplementary tables. Genes are given as human symbols even where the study used another organism, and not in the table's order.

Column: 41467_2020_16537_MOESM8_ESM.xlsx-Palmitate-Target_gene; 41467_2020_16537_MOESM8_ESM.xlsx-Palmitate-Unnamed_7
Caption: the variants with enhancer regions regulated by either palmitate or TNFα treatment, we identified **5**  Supplementary Data 5
Genes (11): BCAR1 E2F2 FILIP1L GAP43 LEPR MACF1 PLXNC1 PTX3 RASGRP1 SOCS2 THBS1

Column: 41467_2020_16537_MOESM8_ESM.xlsx-TNFa-Target_gene
Caption: the variants with enhancer regions regulated by either palmitate or TNFα treatment, we identified **5**  Supplementary Data 5
Genes (84): ABCA1 ABCF1 ABLIM3 ADPGK AHNAK ASAP3 ASPN ATG13 BAG2 BCKDHB BOP1 CAPRIN2 CDC42EP3 DGKB DGKZ DOCK9 DUSP1 EMX2 EXT1 FAIM2 FBLN5 FILIP1L GAB2 GALNT12 GDF5 HMGA2 HSD3B7 IGFBP3 INA IRS1 ITGA5 JAG1 KAT6B KIAA0513 KLF6 LAMB1 LEPR LIF LRRC17 LRRFIP2 LTBP2 MAP3K14 MBNL1 MEST MMP24 NDST1 NDST3 NRP1 P2RX4 PABPC4 PBX3 PHETA1 PLCD4 PLPP1 PSKH1 PYGB RASGRP1 REEP3 RFX8 RPL27A RPS14 RSPO3 SAMD3 SCUBE3 SETBP1 SLC12A8 SLC1A4 SNTB2 SOCS5 STX1B TBX15 TCFL5 TIMP4 TM6SF1 TNFAIP8 TRIB2 TRIM8 TSC22D2 TUT7 TYRO3 YWHAH ZBED5 ZDHHC1 ZHX3

Column: 41467_2020_16537_MOESM8_ESM.xlsx-TNFa-Unnamed_7
Caption: the variants with enhancer regions regulated by either palmitate or TNFα treatment, we identified **5**  Supplementary Data 5
Genes (96): ABCA1 ABCF1 ABLIM3 ADPGK AHNAK ASAP3 ASPN ATG13 ATP5MC2 BAG2 BCKDHB BOP1 BTBD1 CAPRIN2 CCDC92 CDC42EP3 CEP68 COL15A1 CPA4 CTDSP1 DGKB DGKZ DOCK9 DUSP1 EIF6 EMILIN3 EMX2 FAIM2 FBLN5 FHOD1 FILIP1L FOS GAB2 GALNT12 GDF5 HLA-E HMGA2 HSD3B7 IGFBP3 INA IRS1 ITGB5 JAG1 KAT6B KIAA0513 KLF6 LAMB1 LAMB4 LEPR LIF LRRC17 LRRFIP2 LTBP2 MAP3K14 MBNL1 MEST MMP24 NDST1 NDST3 NRP1 P2RX4 PABPC4 PBX3 PHETA1 PLCD4 PLPP1 PPARG PSKH1 PYGB RASGRP1 REEP3 RFX8 RPL27A RPS14 RSPO3 SAMD12 SAMD3 SCUBE3 SETBP1 SNTB2 SOCS5 STX1B TBX15 TCEA3 TCFL5 TIMP4 TNFAIP8 TRIB2 TRIM8 TSC22D2 TUT7 TYRO3 YWHAH ZBED5 ZDHHC1 ZHX3

Column: 41467_2020_16537_MOESM17_ESM.xlsx-Fig_1H_and_I-Unnamed_1
Genes (23): ACTA1 ACTC1 ACTN2 B4GALT1 C3 CD46 CFB EDNRB IL1A IL1B IL6 MYH3 MYH7 MYH8 MYL1 MYL4 OSMR SELENOS STAT3 TNNC1 TNNI1 TNNT1 TNNT2

Column: 41467_2020_16537_MOESM9_ESM.xlsx-TNFa-Unnamed_0
Caption: and gene transcription. For this, we used four sets of GWAS SNPs associated with T2D**6**  Supplementary Data 6
Genes (12): BTBD1 CEP68 EIF6 FILIP1L GAB2 LAMB1 NRP1 PABPC4 TBX15 TCEA3 TNFAIP8 ZHX3

Column: 41467_2020_16537_MOESM4_ESM.xlsx-Significant_in_both_treatments-ENSEMBL
Caption: (MDS) plots showed a clear sample separation based on palmitate or TNFα treatment (Fig. **1**)  Supplementary Data 1
Genes (1631): A4GALT AASS ABCA1 ABCA2 ABCA8 ABCA9 ABCC1 ABCC3 ABHD10 ABHD14B ABRAXAS1 ACAA2 ACACA ACAP1 ACAT2 ACBD5 ACIN1 ACLY ACO1 ACP6 ACSL1 ACSL3 ACSL4 ACSL5 ACSS1 ACTA1 ACTB ACTC1 ACTN1 ACTN2 ADAM12 ADAM17 ADAM19 ADAM9 ADAMTS1 ADAMTS12 ADAMTS15 ADAMTS2 ADAMTS6 ADARB1 ADCY4 ADGRA2 ADGRD1 ADGRE5 ADI1 ADIPOR2 ADISSP ADO ADPRS ADRA1D AEBP1 AFAP1 AGBL5 AGO3 AGRN AGTPBP1 AHCY AIF1L AK3 AK4 AKAP12 AKAP6 ALDH1A3 ALDH3A2 ALDH6A1 ALDOC ALG2 AMIGO2 AMOT AMOTL1 AMPD3 ANGPTL4 ANK2 ANK3 ANKFY1 ANKH ANKRD33B ANKRD50 ANLN ANP32A ANP32E ANPEP ANTXR1 ANXA2 AP2A1 APBB2 APOBEC3B APOBEC3C APOLD1 AQP1 ARCN1 ARF3 ARFGEF2 ARHGAP11A ARHGAP19 ARHGAP23 ARHGAP24 ARHGAP29 ARHGAP5 ARHGDIB ARHGEF11 ARHGEF26 ARHGEF3 ARL6IP1 ARL6IP5 ARNT2 ARPP21 ARRDC3 ARRDC4 ASF1A ASF1B ASPM ASPN ASS1 ASTN1 ASXL1 ATAD2 ATF3 ATF6B ATOH8 ATP10A ATP11A ATP13A3 ATP1A1 ATP2A2 ATP2B1 ATP2B4 ATP2C1 ATP5F1A ATP5MC2 ATP6V0A2 ATP6V0B ATP6V0E2 ATP8A2 ATP8B1 ATP8B2 ATP8B4 ATP9A AUP1 AURKA AURKB AVEN AXL B3GNT5 B4GALT1 B4GALT4 BACH1 BAG2 BATF3 BBS2 BCAP29 BCAT2 BCL7A BDKRB1 BDKRB2 BEND6 BHLHE40 BICC1 BID BIRC2 BIRC3 BIRC5 BLM BLTP3B BMAL2 BMF BMP2K BMP6 BMPER BOC BOD1L1 BPNT2 BRCA1 BRCA2 BRD8 BRIP1 BTN2A1 BTN3A2 BUB1 BUB1B C11orf96 C1QTNF1 C1QTNF7 C1R C1RL C1S C2CD2L C3 C3orf18 C4orf46 C5 C6orf132 C8orf34 CABCOCO1 CABLES1 CACFD1 CACNA1H CACNA2D3 CAMK2D CAMSAP2 CAP2 CAPG CAPN2 CASQ2 CASS4 CAT CAV1 CAVIN2 CBLB CBR3 CC2D2A CCBE1 CCDC117 CCDC25 CCDC28B CCDC47 CCDC8 CCDC80 CCDC86 CCL11 CCL2 CCL20 CCN1 CCN2 CCN4 CCNA2 CCNB1 CCNB2 CCND1 CCND2 CCNF CD151 CD46 CD59 CD74 CD81 CDC14B CDC20 CDC25C CDC45 CDC50A CDC7 CDCA2 CDCA3 CDCA5 CDCA7 CDCA8 CDCP1 CDH18 CDH2 CDH4 CDHR3 CDK1 CDK15 CDKN1C CDKN3 CDR2 CDV3 CEBPB CEBPD CEBPZOS CEMIP CEMIP2 CENPA CENPE CENPF CENPI CENPN CENPO CENPU CENPW CEP128 CEP152 CEP250 CEP350 CEP55 CEP57 CERKL CERS5 CFAP263 CFAP69 CFB CFLAR CGNL1 CHAF1A CHD6 CHI3L1 CHI3L2 CHIC2 CHLSN CHML CHORDC1 CHPF CHRM2 CHRM3 CHRND CHST11 CHSY1 CHSY3 CIBAR1 CIC CIP2A CIRBP CISD1 CISH CITED2 CKAP2 CKAP2L CKB CKS2 CLCN3 CLCN5 CLCN6 CLDN1 CLDN11 CLDND1 CLGN CLMP CLPTM1L CLSPN CLU CMBL CMKLR2 CMTM4 CNIH1 CNIH3 CNN1 CNN3 CNPY3 CNTRL COBL COL12A1 COL14A1 COL15A1 COL3A1 COL8A1 COLEC12 COLGALT1 COPZ2 COQ10B COTL1 CPA4 CPAP CPED1 CPT1A CRABP2 CREG1 CREG2 CRIM1 CRYL1 CRYZ CSE1L CSF1 CSGALNACT1 CSGALNACT2 CSPG4 CSRNP1 CSRNP2 CSRP1 CSRP2 CSTB CTDSP2 CTSC CTSK CUBN CXCL1 CXCL12 CXCL2 CXCL3 CXCL8 CYBRD1 CYP1B1 CYP51A1 DAB1 DAB2 DACT1 DALRD3 DBI DBP DCLK3 DDAH1 DDIAS DDIT3 DDX21 DDX39A DDX46 DEK DENND5A DEPDC1 DEPDC1B DEPP1 DERL1 DFFA DGAT2 DGKI DHCR24 DHCR7 DHFR DHRS3 DIAPH1 DIAPH2 DIAPH3 DIO2 DKK2 DLC1 DLG5 DLGAP5 DLL4 DMD DNA2 DNAJA1 DNAJB4 DNAJB9 DNAJC3 DOCK11 DPF3 DPH3 DPH5 DPP4 DPYSL3 DRAM1 DRAP1 DSEL DSP DTD1 DTL DTWD1 DTX3 DUSP1 DUSP10 DUSP14 DUSP5 DUSP6 DUSP7 DYSF E2F8 EBF2 EBP ECH1 ECT2 EDA2R EDEM1 EDNRB EEA1 EEF1D EFEMP1 EFNB2 EFR3B EGFL6 EGFLAM EGLN3 EGR1 EHD3 EHHADH EIF2AK3 EIF2S3 EIF4B EIF5 EIF6 ELF1 ELFN1 ELOVL2 ELOVL5 EMB EMILIN1 EMILIN3 EML1 EMP1 EMX2 ENO3 ENOX1 EPAS1 EPG5 EPHA7 EPHB3 EPHB4 EPHB6 ERCC6L EREG ERG28 ERN1 ERO1B ERRFI1 ESCO2 ESPNL ETFDH ETFRF1 ETV1 ETV5 ETV6 EVA1A EVA1B EVI2A EVI5 EXO1 EXOC6 EXT1 EZH2 F13A1 FABP3 FABP4 FADS1 FADS2 FAM111A FAM111B FAM171B FAM180A FANCD2 FANCG FANCI FARP2 FAS FASN FBN1 FBN2 FBXO30 FDFT1 FDPS FEN1 FERMT2 FEZ2 FGD6 FGF1 FGF2 FGF5 FHL1 FHL2 FIBIN FICD FIG4 FILIP1L FKBP14 FKBP4 FKBP7 FLI1 FLNC FLRT2 FLT1 FMN1 FMN2 FMNL3 FMO2 FN1 FNDC3A FNDC3B FNIP2 FOS FOSB FOSL2 FOXM1 FOXP1 FSTL5 FUBP1 FUT4 FUZ FZD7 GAB1 GAB2 GABARAPL1 GABBR2 GALNT1 GAP43 GARRE1 GAS1 GAS6 GAS7 GATA6 GBE1 GBP1 GBP3 GCH1 GCLM GCNT4 GDF15 GDF5 GDF6 GDPD5 GFPT1 GFPT2 GFRA1 GGH GINS1 GINS2 GLS GLT8D2 GNA12 GNE GNG2 GNPTAB GOLGA8B GOLGB1 GOLM1 GPAM GPC1 GPNMB GPR153 GPR176 GPR37 GPR68 GPSM1 GPSM2 GREM1 GREM2 GRP GRPR GTSE1 GUCY1B1 H1-1 H1-2 H1-3 H1-4 H2AC11 H2AC14 H2AC16 H2AC8 H2AJ H2AX H2AZ1 H2AZ2 H2BC10 H2BC11 H2BC13 H2BC14 H2BC17 H2BC18 H2BC21 H2BC26 H2BC3 H2BC6 H2BC8 H2BC9 H3-3B H3C1 H3C10 H3C12 H3C7 H4C13 H4C5 HADHA HAS2 HAS3 HASPIN HAUS4 HBEGF HCFC1R1 HDAC3 HDAC5 HDAC9 HELZ2 HERPUD1 HHEX HHIP HIF1A HINT3 HIPK1 HIVEP1 HIVEP2 HJURP HK2 HLA-E HM13 HMGA1 HMGB2 HMGB3 HMGCR HMGCS1 HMMR HMOX1 HNRNPA1 HNRNPA2B1 HNRNPH1 HNRNPH3 HOXC4 HPCAL1 HRC HS2ST1 HS3ST3B1 HSD17B4 HSD17B7 HSDL2 HSPA13 HSPA5 HSPA6 HSPB7 HSPG2 HSPH1 HTR7 HTRA1 HYCC1 HYOU1 ICAM1 ID1 ID2 ID3 IDH2 IDI1 IER3 IFITM2 IFITM3 IFNAR1 IFNAR2 IFNGR2 IGF2BP2 IGF2R IGFBP5 IGFBP7 IL18R1 IL1A IL1B IL1R1 IL1RAP IL31RA IL6 IL6ST IL7R ILRUN INCENP INF2 INHBA INPP4B INPP5A INSIG1 IP6K2 IQCE IQGAP3 IRAG1 IRF1 IRF6 IRF7 IRGQ IRX1 ISLR ISYNA1 ITGA1 ITGA3 ITGA4 ITGA6 ITGA8 ITGAV ITGB3BP ITGB5 ITGBL1 ITPRIPL2 IVNS1ABP JAK3 JMJD6 JRK JUN JUNB JUND KANK1 KCNE4 KCNJ15 KCTD12 KCTD5 KDM3A KDM5B KIAA1755 KIF11 KIF14 KIF15 KIF18A KIF18B KIF20A KIF20B KIF22 KIF23 KIF24 KIF2C KIF4A KIFC1 KIRREL1 KLF4 KLF5 KLF6 KLF9 KLHL29 KLHL31 KLHL4 KLHL41 KNL1 KNOP1 KNSTRN KNTC1 KPNA2 KREMEN1 KRT18 KRT19 KRT7 KRTAP1-5 L3MBTL3 LACC1 LAMA2 LAMA4 LAMB2 LAMC2 LARP1B LARS1 LDB1 LDB2 LDHA LDHB LDLR LEPR LEPROT LETM2 LGALS3 LGMN LGR4 LIF LIMA1 LIMD1 LIPG LMCD1 LMNB1 LONP2 LONRF2 LOXL4 LPAR1 LPCAT1 LPIN1 LPXN LRATD1 LRCH1 LRIG1 LRP1 LRP10 LRP12 LRRC17 LRRC32 LRRC49 LRRC8A LRRC8C LRRFIP1 LRRFIP2 LRRK1 LSS LTBP1 LTN1 LYNX1 LYST LZTS1 MACROH2A2 MAD2L1 MAFF MAFG MALL MAN1C1 MANF MAP2K6 MAP3K5 MAP3K7CL MAP3K8 MAPKAPK2 MAPRE1 MARCHF3 MARS1 MATN2 MAZ MBNL1 MBOAT1 MBP MCFD2 MCL1 MCM10 MCM7 MCUB MED13 MED13L MED14 MEF2A MEGF8 MEIS3 MELK MELTF MEST METTL5 MFAP3 MFGE8 MFHAS1 MFSD12 MGARP MGAT1 MGME1 MGP MGST1 MICA MICAL2 MICB MIOS MIS12 MIS18BP1 MLLT3 MMAB MMP11 MMP16 MMP9 MORC2 MPHOSPH9 MRPS27 MSC MSMO1 MTFR2 MTHFD1L MTURN MVB12A MVD MVK MXD3 MYADM MYBL2 MYBPH MYC MYH10 MYH3 MYH7 MYH8 MYH9 MYL1 MYL11 MYL12A MYL4 MYL6B MYL9 MYLIP MYLK MYMK MYO10 MYO18B MYO1B MYOG N4BP3 NAA25 NAALADL2 NAB1 NABP1 NACC1 NADK2 NAMPT NAP1L3 NASP NAV3 NBEAL1 NCAM1 NCAM2 NCAPD2 NCAPD3 NCAPG NCAPG2 NCAPH NCKAP5 NCOA7 NCR3LG1 NDC1 NDC80 NECTIN2 NEDD1 NEDD9 NEFH NEFL NEK2 NES NET1 NETO1 NEU3 NFATC2 NFATC4 NFE2L2 NFIL3 NFKB1 NFKB2 NFKBIA NFKBIZ NFXL1 NGFR NIBAN1 NID1 NID2 NIM1K NIPAL3 NIPSNAP2 NMT2 NNMT NOCT NOD1 NOTCH1 NOTCH2 NPAS2 NPC1 NPM1 NPNT NPR3 NPTX1 NR2F1 NR4A1 NR4A3 NRCAM NREP NRIP3 NRK NRN1 NRP2 NRXN3 NSD2 NSDHL NSMCE1 NSUN2 NT5DC2 NTN1 NTN4 NTNG1 NUAK1 NUAK2 NUDCD1 NUF2 NUFIP2 NUMA1 NUMB NUP43 NUSAP1 NXPE3 OARD1 ODC1 OGFRL1 OGN OGT OLFML3 OMD ORC1 ORC6 OSBPL7 OSBPL8 OSGIN1 OSMR OSTM1 OTUD1 OTUD4 OXR1 P3H2 PACSIN3 PADI2 PAICS PAIP2 PAK1 PAMR1 PANK3 PAPPA PAQR5 PAQR8 PARP1 PARPBP PARVA PATL1 PBK PC PCDH1 PCDH7 PCDHGA11 PCDHGA4 PCK2 PCMTD2 PCNA PCNX1 PCOLCE PCSK6 PCSK9 PCYOX1 PDCD1LG2 PDCD4 PDE4D PDGFC PDGFRB PDK2 PDLIM5 PDP1 PDPN PEA15 PEBP1 PER1 PFKM PFN2 PGBD5 PGK1 PGM2L1 PGPEP1 PHC2 PHGDH PHLDA1 PICALM PID1 PIEZO1 PIF1 PIK3IP1 PIK3R1 PIMREG PIP4K2A PIP5K1A PIP5K1C PKD1 PKD2 PKIA PKIB PLA2R1 PLAAT3 PLAT PLAUR PLCD3 PLEC PLEKHA6 PLEKHG1 PLEKHG4 PLEKHG5 PLIN2 PLK1 PLK2 PLK4 PLOD2 PLPP4 PLSCR4 PLXNA1 PLXNA2 PLXNA3 PLXNA4 PLXNB2 PLXNC1 PMAIP1 PML PMP22 PNPLA3 PNPLA8 POC1A PODNL1 POFUT3 POLA2 POLD3 POLQ PON2 POSTN POU2F2 PPA2 PPARD PPARG PPIF PPM1B PPP1R14B PPP1R15B PPP1R3C PPP2R5A PPP2R5C PRC1 PRKCSH PRKD1 PRKDC PRNP PRPS1 PRR11 PRR16 PRRT2 PRSS23 PRSS3 PRXL2C PSIP1 PSRC1 PTBP3 PTGES PTGFR PTGFRN PTGIR PTGIS PTGS1 PTGS2 PTN PTP4A2 PTPN22 PTPRF PTPRG PTPRN PTPRS PTRH2 PTTG1 PUM3 PVR PXDC1 PXK QPCT R3HCC1 RAB11B RAB11FIP1 RAB3B RAB7B RACGAP1 RAD51 RAD51AP1 RAD51C RAI14 RALGDS RANGAP1 RAP2B RAPSN RARG RARRES1 RASGRP1 RASL12 RASSF2 RASSF4 RASSF8 RBBP9 RBL1 RBM3 RCAN1 RCBTB1 RCOR1 RDH10 RDH11 RECK RELB RFTN2 RGL1 RGS10 RGS4 RGS9 RHOBTB3 RHOD RIDA RIMOC1 RIN1 RMC1 RNF114 RNF144B RNF150 RNF152 RNF217 ROCK1 RPL17 RPP25L RPS6KA3 RRAD RRM1 RRM2 RTN4 S100A4 S1PR3 SACK1D SACM1L SAMD1 SAMD12 SAMD4B SAMD5 SARS1 SASH1 SAT1 SAV1 SBNO2 SC5D SCARB2 SCD SCN9A SCRG1 SDC1 SDC3 SDE2 SDF2L1 SEC61B SEL1L SELENOI SELENOK SELENOM SELENON SELENOS SELPLG SEMA3C SEMA4C SEMA7A SEPTIN11 SEPTIN5 SERINC1 SERINC2 SERPINB2 SERPINB6 SERPINB8 SERPINE1 SESN1 SESN3 SESTD1 SET SETD3 SFRP4 SFT2D1 SGK1 SGMS2 SGO2 SH3KBP1 SH3PXD2A SH3RF1 SHC1 SHCBP1 SHD SHISA2 SHOC2 SHROOM3 SIAH2 SIPA1L1 SIRPA SKA1 SKA2 SKA3 SKIDA1 SLC11A2 SLC12A4 SLC12A6 SLC12A8 SLC16A2 SLC16A3 SLC19A2 SLC1A5 SLC20A1 SLC22A23 SLC25A1 SLC25A20 SLC29A1 SLC2A4RG SLC2A6 SLC30A7 SLC33A1 SLC37A3 SLC38A12 SLC38A4 SLC39A14 SLC39A8 SLC52A2 SLC5A3 SLC6A6 SLC7A11 SLC7A2 SLC7A5 SLC7A6 SLCO3A1 SLFN11 SLFN13 SLFN5 SLIT3 SMAD9 SMARCD2 SMARCE1 SMC1A SMC2 SMC4 SMIM13 SMOC1 SMS SMYD1 SNAI2 SNAP23 SNAPC3 SNAPIN SNN SNTB1 SNX18 SNX21 SNX30 SNX9 SOCS2 SOCS3 SORL1 SORT1 SPACA9 SPAG5 SPART SPC24 SPHK1 SPIDR SPP1 SPRED1 SPRED2 SPRY1 SPRY2 SPRY4 SPTAN1 SQLE SQOR SREBF2 SRF SRGAP2 SRGN SRL SRP68 SRP9 SRPRA SRPX SRSF1 SRSF3 SSH1 SSR1 SSX2IP ST3GAL1 ST6GAL2 ST6GALNAC5 ST8SIA4 STAMBPL1 STARD4 STAT3 STAT6 STC2 STEAP1 STEAP2 STEAP3 STIL STIM1 STING1 STIP1 STK10 STK17A STK3 STK38L STMN1 STOM STT3A STX12 STXBP5 STXBP6 STYXL2 SUCLG2 SUCO SULF1 SULF2 SUN2 SURF4 SUSD6 SVEP1 SWAP70 SYNPO SYNPO2 SYT12 SYT14 TAB2 TACC3 TAF13 TAF9B TANC1 TANK TAP2 TAPBP TARBP1 TASOR2 TBX3 TCEAL7 TCF19 TDG TENT5A TENT5B TES TFAP4 TFPI2 TGFBI TGFBR1 TGFBR2 TGIF1 TGM2 THEM6 THSD4 TIAM1 TICRR TIMELESS TIMM17A TIMP2 TIMP3 TJP1 TJP2 TK1 TLE4 TLN1 TLR4 TM4SF1 TM7SF2 TMCO6 TMED10 TMED5 TMEM131L TMEM132B TMEM165 TMEM171 TMEM198 TMEM200A TMEM217 TMEM237 TMEM26 TMEM35A TMEM41B TMEM47 TMEM64 TMEM87B TMPO TMSB4X TMTC2 TNFAIP1 TNFAIP2 TNFAIP3 TNFAIP6 TNFRSF10B TNFRSF11B TNFRSF19 TNFRSF1A TNFRSF21 TNFSF4 TNNC1 TNNC2 TNNI1 TNNT1 TNNT2 TNNT3 TNXB TOM1L2 TOMM20 TOP2A TOPBP1 TP53I3 TPBG TPCN1 TPD52L1 TPX2 TRA2B TRABD2A TRAFD1 TRAIP TRANK1 TRAP1 TRIB2 TRIM25 TRIM38 TRIM45 TRIM55 TRIM56 TRIM59 TRIM72 TRIM8 TRIP12 TRIP13 TRIP6 TRMT5 TROAP TSC22D1 TSC22D2 TSPAN14 TSPOAP1 TTC28 TTK TUBA1B TUBA1C TUBB TUSC3 TVP23B TWF1 TXLNB TXNIP TXNRD1 UACA UAP1 UBASH3B UBE2B UBE2C UBL3 UBTF UCHL1 UGCG UGDH UGGT1 UGP2 ULBP2 UNC45B UNC5B URB1 UROD USP1 USP31 USP32 USP53 USP9X UTP25 UTRN UXS1 VASH2 VCAM1 VCAN VCL VEGFC VEZF1 VPS13D VPS37A VPS52 WASHC4 WBP2 WDR35 WDR62 WNT2B WSB2 WTAP WWC2 XBP1 XRN1 YPEL5 YWHAG YWHAH YWHAQ ZC3H12A ZC3H12C ZC3H7A ZC3H8 ZEB2 ZFAND2A ZFAND3 ZGRF1 ZNF33B ZNF354C ZNF397 ZNF501 ZNF502 ZNF570 ZNF589 ZNF607 ZNF608 ZNF658 ZNF730 ZNF786 ZNFX1 ZSWIM4 ZSWIM6 ZSWIM8 ZWILCH ZWINT ZYG11A ZYX

Column: 41467_2020_16537_MOESM4_ESM.xlsx-Significant_in_both_treatments-SYMBOL
Caption: (MDS) plots showed a clear sample separation based on palmitate or TNFα treatment (Fig. **1**)  Supplementary Data 1
Genes (1629): A4GALT AASS ABCA1 ABCA2 ABCA8 ABCA9 ABCC1 ABCC3 ABHD10 ABHD14B ABRAXAS1 ACAA2 ACACA ACAP1 ACAT2 ACBD5 ACIN1 ACLY ACO1 ACP6 ACSL1 ACSL3 ACSL4 ACSL5 ACSS1 ACTA1 ACTB ACTC1 ACTN1 ACTN2 ADAM12 ADAM17 ADAM19 ADAM9 ADAMTS1 ADAMTS12 ADAMTS15 ADAMTS2 ADAMTS6 ADARB1 ADCY4 ADGRA2 ADGRD1 ADGRE5 ADI1 ADIPOR2 ADISSP ADO ADPRS ADRA1D AEBP1 AFAP1 AGBL5 AGO3 AGRN AGTPBP1 AHCY AIF1L AK3 AK4 AKAP12 AKAP6 ALDH1A3 ALDH3A2 ALDH6A1 ALDOC ALG2 AMIGO2 AMOT AMOTL1 AMPD3 ANGPTL4 ANK2 ANK3 ANKFY1 ANKH ANKRD33B ANKRD50 ANLN ANP32A ANP32E ANPEP ANTXR1 ANXA2 AP2A1 APBB2 APOBEC3B APOBEC3C APOLD1 AQP1 ARCN1 ARF3 ARFGEF2 ARHGAP11A ARHGAP19 ARHGAP23 ARHGAP24 ARHGAP29 ARHGAP5 ARHGDIB ARHGEF11 ARHGEF26 ARHGEF3 ARL6IP1 ARL6IP5 ARNT2 ARPP21 ARRDC3 ARRDC4 ASF1A ASF1B ASPM ASPN ASS1 ASTN1 ASXL1 ATAD2 ATF3 ATF6B ATOH8 ATP10A ATP11A ATP13A3 ATP1A1 ATP2A2 ATP2B1 ATP2B4 ATP2C1 ATP5F1A ATP5MC2 ATP6V0A2 ATP6V0B ATP6V0E2 ATP8A2 ATP8B1 ATP8B2 ATP8B4 ATP9A AUP1 AURKA AURKB AVEN AXL B3GNT5 B4GALT1 B4GALT4 BACH1 BAG2 BATF3 BBS2 BCAP29 BCAT2 BCL7A BDKRB1 BDKRB2 BEND6 BHLHE40 BICC1 BID BIRC2 BIRC3 BIRC5 BLM BLTP3B BMAL2 BMF BMP2K BMP6 BMPER BOC BOD1L1 BPNT2 BRCA1 BRCA2 BRD8 BRIP1 BTN2A1 BTN3A2 BUB1 BUB1B C11orf96 C1QTNF1 C1QTNF7 C1R C1RL C1S C2CD2L C3 C3orf18 C4orf46 C5 C6orf132 C8orf34 CABCOCO1 CABLES1 CACFD1 CACNA1H CACNA2D3 CAMK2D CAMSAP2 CAP2 CAPG CAPN2 CASQ2 CASS4 CAT CAV1 CAVIN2 CBLB CBR3 CC2D2A CCBE1 CCDC117 CCDC25 CCDC28B CCDC47 CCDC8 CCDC80 CCDC86 CCL11 CCL2 CCL20 CCN1 CCN2 CCN4 CCNA2 CCNB1 CCNB2 CCND1 CCND2 CCNF CD151 CD46 CD59 CD74 CD81 CDC14B CDC20 CDC25C CDC45 CDC50A CDC7 CDCA2 CDCA3 CDCA5 CDCA7 CDCA8 CDCP1 CDH18 CDH2 CDH4 CDHR3 CDK1 CDK15 CDKN1C CDKN3 CDR2 CDV3 CEBPB CEBPD CEBPZOS CEMIP CEMIP2 CENPA CENPE CENPF CENPI CENPN CENPO CENPU CENPW CEP128 CEP152 CEP250 CEP350 CEP55 CEP57 CERKL CERS5 CFAP263 CFAP69 CFB CFLAR CGNL1 CHAF1A CHD6 CHI3L1 CHI3L2 CHIC2 CHLSN CHML CHORDC1 CHPF CHRM2 CHRM3 CHRND CHST11 CHSY1 CHSY3 CIBAR1 CIC CIP2A CIRBP CISD1 CISH CITED2 CKAP2 CKAP2L CKB CKS2 CLCN3 CLCN5 CLCN6 CLDN1 CLDN11 CLDND1 CLGN CLMP CLPTM1L CLSPN CLU CMBL CMKLR2 CMTM4 CNIH1 CNIH3 CNN1 CNN3 CNPY3 CNTRL COBL COL12A1 COL14A1 COL15A1 COL3A1 COL8A1 COLEC12 COLGALT1 COPZ2 COQ10B COTL1 CPA4 CPAP CPED1 CPT1A CRABP2 CREG1 CREG2 CRIM1 CRYL1 CRYZ CSE1L CSF1 CSGALNACT1 CSGALNACT2 CSPG4 CSRNP1 CSRNP2 CSRP1 CSRP2 CSTB CTDSP2 CTSC CTSK CUBN CXCL1 CXCL12 CXCL2 CXCL3 CXCL8 CYBRD1 CYP1B1 CYP51A1 DAB1 DAB2 DACT1 DALRD3 DBI DBP DCLK3 DDAH1 DDIAS DDIT3 DDX21 DDX39A DDX46 DEK DENND5A DEPDC1 DEPDC1B DEPP1 DERL1 DFFA DGAT2 DGKI DHCR24 DHCR7 DHFR DHRS3 DIAPH1 DIAPH2 DIAPH3 DIO2 DKK2 DLC1 DLG5 DLGAP5 DLL4 DMD DNA2 DNAJA1 DNAJB4 DNAJB9 DNAJC3 DOCK11 DPF3 DPH3 DPH5 DPP4 DPYSL3 DRAM1 DRAP1 DSEL DSP DTD1 DTL DTWD1 DTX3 DUSP1 DUSP10 DUSP14 DUSP5 DUSP6 DUSP7 DYSF E2F8 EBF2 EBP ECH1 ECT2 EDA2R EDEM1 EDNRB EEA1 EEF1D EFEMP1 EFNB2 EFR3B EGFL6 EGFLAM EGLN3 EGR1 EHD3 EHHADH EIF2AK3 EIF2S3 EIF4B EIF5 EIF6 ELF1 ELFN1 ELOVL2 ELOVL5 EMB EMILIN1 EMILIN3 EML1 EMP1 EMX2 ENO3 ENOX1 EPAS1 EPG5 EPHA7 EPHB3 EPHB4 EPHB6 ERCC6L EREG ERG28 ERN1 ERO1B ERRFI1 ESCO2 ESPNL ETFDH ETFRF1 ETV1 ETV5 ETV6 EVA1A EVA1B EVI2A EVI5 EXO1 EXOC6 EXT1 EZH2 F13A1 FABP3 FABP4 FADS1 FADS2 FAM111A FAM111B FAM171B FAM180A FANCD2 FANCG FANCI FARP2 FAS FASN FBN1 FBN2 FBXO30 FDFT1 FDPS FEN1 FERMT2 FEZ2 FGD6 FGF1 FGF2 FGF5 FHL1 FHL2 FIBIN FICD FIG4 FILIP1L FKBP14 FKBP4 FKBP7 FLI1 FLNC FLRT2 FLT1 FMN1 FMN2 FMNL3 FMO2 FN1 FNDC3A FNDC3B FNIP2 FOS FOSB FOSL2 FOXM1 FOXP1 FSTL5 FUBP1 FUT4 FUZ FZD7 GAB1 GAB2 GABARAPL1 GABBR2 GALNT1 GAP43 GARRE1 GAS1 GAS6 GAS7 GATA6 GBE1 GBP1 GBP3 GCH1 GCLM GCNT4 GDF15 GDF5 GDF6 GDPD5 GFPT1 GFPT2 GFRA1 GGH GINS1 GINS2 GLS GLT8D2 GNA12 GNE GNG2 GNPTAB GOLGA8B GOLGB1 GOLM1 GPAM GPC1 GPNMB GPR153 GPR176 GPR37 GPR68 GPSM1 GPSM2 GREM1 GREM2 GRP GRPR GTSE1 GUCY1B1 H1-1 H1-2 H1-3 H1-4 H2AC11 H2AC14 H2AC16 H2AC8 H2AJ H2AX H2AZ1 H2AZ2 H2BC11 H2BC13 H2BC14 H2BC17 H2BC18 H2BC21 H2BC26 H2BC3 H2BC9 H3-3B H3C1 H3C10 H3C12 H3C3 H3C7 H4C13 H4C5 HADHA HAS2 HAS3 HASPIN HAUS4 HBEGF HCFC1R1 HDAC3 HDAC5 HDAC9 HELZ2 HERPUD1 HHEX HHIP HIF1A HINT3 HIPK1 HIVEP1 HIVEP2 HJURP HK2 HLA-E HM13 HMGA1 HMGB2 HMGB3 HMGCR HMGCS1 HMMR HMOX1 HNRNPA1 HNRNPA2B1 HNRNPH1 HNRNPH3 HOXC4 HPCAL1 HRC HS2ST1 HS3ST3B1 HSD17B4 HSD17B7 HSDL2 HSPA13 HSPA5 HSPA6 HSPB7 HSPG2 HSPH1 HTR7 HTRA1 HYCC1 HYOU1 ICAM1 ID1 ID2 ID3 IDH2 IDI1 IER3 IFITM2 IFITM3 IFNAR1 IFNAR2 IFNGR2 IGF2BP2 IGF2R IGFBP5 IGFBP7 IL18R1 IL1A IL1B IL1R1 IL1RAP IL31RA IL6 IL6ST IL7R ILRUN INCENP INF2 INHBA INPP4B INPP5A INSIG1 IP6K2 IQCE IQGAP3 IRAG1 IRF1 IRF6 IRF7 IRGQ IRX1 ISLR ISYNA1 ITGA1 ITGA3 ITGA4 ITGA6 ITGA8 ITGAV ITGB3BP ITGB5 ITGBL1 ITPRIPL2 IVNS1ABP JAK3 JMJD6 JRK JUN JUNB JUND KANK1 KCNE4 KCNJ15 KCTD12 KCTD5 KDM3A KDM5B KIAA1755 KIF11 KIF14 KIF15 KIF18A KIF18B KIF20A KIF20B KIF22 KIF23 KIF24 KIF2C KIF4A KIFC1 KIRREL1 KLF4 KLF5 KLF6 KLF9 KLHL29 KLHL31 KLHL4 KLHL41 KNL1 KNOP1 KNSTRN KNTC1 KPNA2 KREMEN1 KRT18 KRT19 KRT7 KRTAP1-5 L3MBTL3 LACC1 LAMA2 LAMA4 LAMB2 LAMC2 LARP1B LARS1 LDB1 LDB2 LDHA LDHB LDLR LEPR LEPROT LETM2 LGALS3 LGMN LGR4 LIF LIMA1 LIMD1 LIPG LMCD1 LMNB1 LONP2 LONRF2 LOXL4 LPAR1 LPCAT1 LPIN1 LPXN LRATD1 LRCH1 LRIG1 LRP1 LRP10 LRP12 LRRC17 LRRC32 LRRC49 LRRC8A LRRC8C LRRFIP1 LRRFIP2 LRRK1 LSS LTBP1 LTN1 LYNX1 LYST LZTS1 MACROH2A2 MAD2L1 MAFF MAFG MALL MAN1C1 MANF MAP2K6 MAP3K5 MAP3K7CL MAP3K8 MAPKAPK2 MAPRE1 MARCHF3 MATN2 MAZ MBNL1 MBOAT1 MBP MCFD2 MCL1 MCM10 MCM7 MCUB MED13 MED13L MED14 MEF2A MEGF8 MEIS3 MELK MELTF MEST METTL5 MFAP3 MFGE8 MFHAS1 MFSD12 MGARP MGAT1 MGME1 MGP MGST1 MICA MICAL2 MICB MIOS MIS12 MIS18BP1 MLLT3 MMAB MMP11 MMP16 MMP9 MORC2 MPHOSPH9 MRPS27 MSC MSMO1 MTFR2 MTHFD1L MTURN MVB12A MVD MVK MXD3 MYADM MYBL2 MYBPH MYC MYH10 MYH3 MYH7 MYH8 MYH9 MYL1 MYL11 MYL12A MYL4 MYL6B MYL9 MYLIP MYLK MYMK MYO10 MYO18B MYO1B MYOG N4BP3 NAA25 NAALADL2 NAB1 NABP1 NACC1 NADK2 NAMPT NAP1L3 NASP NAV3 NBEAL1 NBL1 NCAM1 NCAM2 NCAPD2 NCAPD3 NCAPG NCAPG2 NCAPH NCKAP5 NCOA7 NCR3LG1 NDC1 NDC80 NECTIN2 NEDD1 NEDD9 NEFH NEFL NEK2 NES NET1 NETO1 NEU3 NFATC2 NFATC4 NFE2L2 NFIL3 NFKB1 NFKB2 NFKBIA NFKBIZ NFXL1 NGFR NIBAN1 NID1 NID2 NIM1K NIPAL3 NIPSNAP2 NMT2 NNMT NOCT NOD1 NOTCH1 NOTCH2 NPAS2 NPC1 NPM1 NPNT NPR3 NPTX1 NR2F1 NR4A1 NR4A3 NRCAM NREP NRIP3 NRK NRN1 NRP2 NRXN3 NSD2 NSDHL NSMCE1 NSUN2 NT5DC2 NTN1 NTN4 NTNG1 NUAK1 NUAK2 NUDCD1 NUF2 NUFIP2 NUMA1 NUMB NUP43 NUSAP1 NXPE3 OARD1 ODC1 OGFRL1 OGN OGT OLFML3 OMD ORC1 ORC6 OSBPL7 OSBPL8 OSGIN1 OSMR OSTM1 OTUD1 OTUD4 OXR1 P3H2 PACSIN3 PADI2 PAICS PAIP2 PAK1 PAMR1 PANK3 PAPPA PAQR5 PAQR8 PARP1 PARPBP PARVA PATL1 PBK PC PCDH1 PCDH7 PCDHGA11 PCDHGA4 PCK2 PCMTD2 PCNA PCNX1 PCOLCE PCSK6 PCSK9 PCYOX1 PDCD1LG2 PDCD4 PDE4D PDGFC PDGFRB PDK2 PDLIM5 PDP1 PDPN PEA15 PEBP1 PER1 PFKM PFN2 PGBD5 PGK1 PGM2L1 PGPEP1 PHC2 PHGDH PHLDA1 PICALM PID1 PIEZO1 PIF1 PIK3IP1 PIK3R1 PIMREG PIP4K2A PIP5K1A PIP5K1C PKD1 PKD2 PKIA PKIB PLA2R1 PLAAT3 PLAT PLAUR PLCD3 PLEC PLEKHA6 PLEKHG1 PLEKHG4 PLEKHG5 PLIN2 PLK1 PLK2 PLK4 PLOD2 PLPP4 PLSCR4 PLXNA1 PLXNA2 PLXNA3 PLXNA4 PLXNB2 PLXNC1 PMAIP1 PML PMP22 PNPLA3 PNPLA8 POC1A PODNL1 POFUT3 POLA2 POLD3 POLQ PON2 POSTN POU2F2 PPA2 PPARD PPARG PPIF PPM1B PPP1R14B PPP1R15B PPP1R3C PPP2R5A PPP2R5C PRC1 PRKCSH PRKD1 PRKDC PRNP PRPS1 PRR11 PRR16 PRRT2 PRSS23 PRSS3 PRXL2C PSIP1 PSRC1 PTBP3 PTGES PTGFR PTGFRN PTGIR PTGIS PTGS1 PTGS2 PTN PTP4A2 PTPN22 PTPRF PTPRG PTPRN PTPRS PTRH2 PTTG1 PUM3 PVR PXDC1 PXK QPCT R3HCC1 RAB11B RAB11FIP1 RAB3B RAB7B RACGAP1 RAD51 RAD51AP1 RAD51C RAI14 RALGDS RANGAP1 RAP2B RAPSN RARG RARRES1 RASGRP1 RASL12 RASSF2 RASSF4 RASSF8 RBBP9 RBL1 RBM3 RCAN1 RCBTB1 RCOR1 RDH10 RDH11 RECK RELB RFLNA RFTN2 RGL1 RGS10 RGS4 RGS9 RHOBTB3 RHOD RIDA RIMOC1 RIN1 RMC1 RNF114 RNF144B RNF150 RNF152 RNF217 ROCK1 RPL17 RPP25L RPS6KA3 RRAD RRM1 RRM2 RTN4 S100A4 S1PR3 SACK1D SACM1L SAMD1 SAMD12 SAMD4B SAMD5 SASH1 SAT1 SAV1 SBNO2 SC5D SCARB2 SCD SCN9A SCRG1 SDC1 SDC3 SDE2 SDF2L1 SEC61B SEL1L SELENOI SELENOK SELENOM SELENON SELENOS SELPLG SEMA3C SEMA4C SEMA7A SEPTIN11 SEPTIN5 SERINC1 SERINC2 SERPINB2 SERPINB6 SERPINB8 SERPINE1 SESN1 SESN3 SESTD1 SET SETD3 SFRP4 SFT2D1 SGK1 SGMS2 SGO2 SH3KBP1 SH3PXD2A SH3RF1 SHC1 SHCBP1 SHD SHISA2 SHOC2 SHROOM3 SIAH2 SIPA1L1 SIRPA SKA1 SKA2 SKA3 SKIDA1 SLC11A2 SLC12A4 SLC12A6 SLC12A8 SLC16A2 SLC16A3 SLC19A2 SLC1A5 SLC20A1 SLC22A23 SLC25A1 SLC25A20 SLC29A1 SLC2A4RG SLC2A6 SLC30A7 SLC33A1 SLC37A3 SLC38A12 SLC38A4 SLC39A14 SLC39A8 SLC52A2 SLC5A3 SLC6A6 SLC7A11 SLC7A2 SLC7A5 SLC7A6 SLCO3A1 SLFN11 SLFN13 SLFN5 SLIT3 SMAD9 SMARCD2 SMARCE1 SMC1A SMC2 SMC4 SMIM13 SMOC1 SMS SMYD1 SNAI2 SNAP23 SNAPC3 SNAPIN SNN SNTB1 SNX18 SNX21 SNX30 SNX9 SOCS2 SOCS3 SOD2 SORL1 SORT1 SPACA9 SPAG5 SPART SPC24 SPHK1 SPIDR SPP1 SPRED1 SPRED2 SPRY1 SPRY2 SPRY4 SPTAN1 SQLE SQOR SREBF2 SRF SRGAP2 SRGN SRL SRP68 SRP9 SRPRA SRPX SRSF1 SRSF3 SSH1 SSR1 SSX2IP ST3GAL1 ST6GAL2 ST6GALNAC5 ST8SIA4 STAMBPL1 STARD4 STAT3 STAT6 STC2 STEAP1 STEAP2 STEAP3 STIL STIM1 STING1 STIP1 STK10 STK17A STK3 STK38L STMN1 STOM STT3A STX12 STXBP5 STXBP6 SUCLG2 SUCO SULF1 SULF2 SUN2 SURF4 SUSD6 SVEP1 SWAP70 SYNPO SYNPO2 SYT12 SYT14 TAB2 TACC3 TAF13 TAF9B TANC1 TANK TAP2 TAPBP TARBP1 TASOR2 TBX3 TCEAL7 TCF19 TDG TENT5A TENT5B TES TFAP4 TFPI2 TGFBI TGFBR1 TGFBR2 TGIF1 TGM2 THEM6 THSD4 TIAM1 TICRR TIMELESS TIMM17A TIMP2 TIMP3 TJP1 TJP2 TK1 TLE4 TLN1 TLR4 TM4SF1 TM7SF2 TMCO6 TMED10 TMED5 TMEM131L TMEM132B TMEM165 TMEM171 TMEM198 TMEM200A TMEM217 TMEM237 TMEM26 TMEM35A TMEM41B TMEM47 TMEM64 TMEM87B TMPO TMSB4X TMTC2 TNFAIP1 TNFAIP2 TNFAIP3 TNFAIP6 TNFRSF10B TNFRSF11B TNFRSF19 TNFRSF1A TNFRSF21 TNFSF4 TNNC1 TNNC2 TNNI1 TNNT1 TNNT2 TNNT3 TNXB TOM1L2 TOMM20 TOP2A TOPBP1 TP53I3 TPBG TPCN1 TPD52L1 TPX2 TRA2B TRABD2A TRAFD1 TRAIP TRANK1 TRAP1 TRIB2 TRIM25 TRIM38 TRIM45 TRIM55 TRIM56 TRIM59 TRIM72 TRIM8 TRIP12 TRIP13 TRIP6 TRMT5 TROAP TSC22D1 TSC22D2 TSPAN14 TSPOAP1 TTC28 TTK TUBA1B TUBA1C TUBB TUSC3 TVP23B TWF1 TXLNB TXNIP TXNRD1 UACA UAP1 UBASH3B UBE2B UBE2C UBL3 UBTF UCHL1 UGCG UGDH UGGT1 UGP2 ULBP2 UNC45B UNC5B URB1 UROD USP1 USP31 USP32 USP53 USP9X UTP25 UTRN UXS1 VASH2 VCAM1 VCAN VCL VEGFC VEZF1 VPS13D VPS37A VPS52 WASHC4 WBP2 WDR35 WDR62 WNT2B WSB2 WTAP WWC2 XBP1 XRN1 YPEL5 YWHAG YWHAH YWHAQ ZC3H12A ZC3H12C ZC3H7A ZC3H8 ZEB2 ZFAND2A ZFAND3 ZGRF1 ZNF33B ZNF354C ZNF397 ZNF501 ZNF502 ZNF570 ZNF589 ZNF607 ZNF608 ZNF658 ZNF730 ZNF786 ZNFX1 ZSWIM4 ZSWIM6 ZSWIM8 ZWILCH ZWINT ZYG11A ZYX
